Source: Rummagene, which extracts columns of genes from supplementary tables. Genes are given as human symbols even where the study used another organism, and not in the table's order.

Genes (12): IFNAR1, IFNAR2, IKBKG, IRF3, IRF7, IRF9, RIGI, STAT2, TBK1, TRAF3, TYK2, UNC93B1
Column: 10875_2023_Article_1641.nxml-Table_2-Gene

Genes (19): IFIH1, IFNAR1, IFNAR2, IKBKB, IRF3, IRF5, IRF7, IRF9, JAK1, MYD88, RIGI, STAT1, STAT2, TBK1, TICAM1, TLR3, TRAF3, TYK2, UNC93B1
Column: 10875_2023_Article_1641.nxml-Table_3-Unnamed_0; 10875_2023_1641_MOESM2_ESM.docx-1-IFN_gene

Genes (19): ANKS1B, ATXN2L, CADM1, CDK10, ECHDC1, FAM13A, ITGAV, MBTPS1, NGF, NME7, PAX4, PCSK9, ROBO2, SOX6, ST3GAL3, TRIM36, TUBB3, TUBB4A, WASF3
Column: 10875_2023_1641_MOESM2_ESM.docx-1-Neurology_gene; 10875_2023_1641_MOESM2_ESM.docx-2-Unnamed_0

Genes (232): ACAA1, ACTB, ADAM17, ADAR, AEBP1, AIRE, AK2, AP4B1, APOL1, ARHGEF1, ARPC1B, ATAD3A, ATM, BLM, C1S, C3, C5, C8A, C8B, CARD11, CARD14, CARMIL2, CASP10, CD247, CD3E, CD46, CD8A, CDC42, CFH, CFHR3, CFP, CHD7, CIITA, CLEC16A, COL7A1, COPG1, CORO1A, CR2, CRACR2A, CSF2RA, CSF2RB, CSF3R, CTC1, CTNNBL1, CYBA, CYC1, DCLRE1C, DEF6, DIAPH1, DNAJC21, DNASE2, DOCK11, DOCK2, DOCK8, ELANE, EPG5, ERBIN, ERCC6L2, ERLIN1, EXTL3, FAS, FASLG, FCGR3B, FCHO1, FCN3, FERMT1, FNIP1, G6PD, GFI1, GIMAP5, GIMAP6, GUCY2C, HCK, HELLS, HPS1, HPS6, HYOU1, ICOS, ICOSLG, IFIH1, IFNAR1, IFNAR2, IFNGR1, IKBKB, IKBKG, IL10RA, IL10RB, IL12RB1, IL12RB2, IL17RA, IL17RC, IL18BP, IL23R, IL2RB, IL36RN, IL6R, IL6ST, IL7R, INO80, IRAK1, IRF2BP2, IRF3, IRF7, IRF8, IRF9, ITGB2, ITPKB, JAK1, KLF1, KMT2D, LCP2, LIG1, LIG4, LPIN2, LRBA, LYST, MALT1, MAN2B2, MAP3K14, MASP1, MASP2, MCM10, MCM4, MEFV, MRE11, MRTFA, MSH6, MTHFD1, MVD, MYO5A, NBAS, NCF1, NCKAP1L, NEIL3, NFKB2, NKX2-5, NLRC4, NLRP1, NLRP12, NLRP3, NOD2, NOS2, NOTCH1, NPC1, NRAS, OTULIN, PAX1, PDCD1, PGM3, PHRF1, PIGA, PIK3CD, PLEKHG6, PMS2, PNP, POLA1, POLD1, POLE, POLE2, POLR3A, PRKDC, PSTPIP1, PTPRC, RAC2, RAG1, RANBP2, RASGRP1, RC3H1, RELA, RELB, RHOH, RIGI, RNASEH2A, RORC, RSPH10B, RTEL1, SAMD9, SAMD9L, SAMHD1, SASH3, SEMA3E, SENP3, SERPING1, SGSM3, SH3KBP1, SHARPIN, SKIC2, SKIC3, SLC29A3, SLC46A1, SLC7A7, SLCO2A1, SMARCAL1, SMARCD2, SNX10, SOCS1, SP110, STAT2, STAT5B, STK4, STXBP2, TBX1, TBX21, TCF3, TCIRG1, TERT, TFRC, THBD, TIRAP, TLR2, TLR3, TMC6, TMC8, TNFAIP3, TNFRSF11A, TNFRSF13B, TNFRSF18, TNFRSF1A, TNFRSF4, TRAF3, TRNT1, TTC7A, TYK2, UNC93B1, USP18, USP43, VPS13B, VPS45, WAS, XIAP, ZNF341, ZNFX1
Column: 10875_2023_1641_MOESM2_ESM.docx-3-Gene

Paper: PMC10794435
